Paper: PMC8190267
Gene lists read by software from the paper's tables and supplementary files (Rummagene). Names were converted to human gene symbols, whatever the organism studied; row order is not kept.

Column: 41598_2021_91652_MOESM9_ESM.docx-0-Unnamed_0
Caption: for GC tissue samples, the average values of the seven gene ratios ranged from 0.8**4**  Supplementary Information 9
Genes (6): IGF2, SETDB1, FGFR1, MYC, EGFR, GATA6

Column: 41598_2021_Article_91652.nxml--Unnamed_0
Genes (8): SETDB1, GATA6, HR, EGFR, ERBB2, MYC, FGFR1, IGF2
